Paper: PMC12497757
Source: Rummagene, which extracts columns of genes from supplementary tables. Genes are given as human symbols even where the study used another organism, and not in the table's order.

Column: Table1.xlsx-Table_S6-Table_S6_The_hub_genes_of_each_module
Genes (268): TXNRD1 YPEL5 ARF6 CYP20A1 NABP1 MIDN PLEKHG3 LASP1 STX12 PPP1R15A DUSP16 RAB11FIP1 STX3 KCNK6 TIPARP H3-3B DAAM1 NRIP1 PRKAA1 MXD1 UGDH FAM107B AHNAK ATXN1 CTNND1 FOXP1 CDH1 CHD2 PNRC2 USP12 MACF1 SLC9A1 SUSD6 AREG RPL36AL SPAG9 IGF1R IRS1 TMED7 KDM5C RBM47 AFF4 CDKN1A TRIP12 ATF6 FHL2 SLC38A1 ANKRD30A DUSP5 USP16 ACADSB BSDC1 CPEB4 FOSB SRGAP1 AGR3 CCDC57 ELOVL5 GADD45B GPRC5A LRRFIP1 ZNFX1 RFFL CIRBP THAP2 USP9X CGNL1 DNAJC12 VPS37B CDC50B RNF223 BEX5 IL6ST RAB3IP C6orf141 DNAJB9 UBL3 ATP8B1 STC1 SEMA3E FBP1 HSPA13 EEIG1 ITGAV KLF6 CLDN4 PTP4A2 RICTOR MAPK8 TCEAL1 PTHLH BATF ZNF292 CASP7 EVL ZNF703 SPRED2 DUSP4 TRIB1 SEC24D CHD1 SYTL2 NUP58 PIK3C2A SAT1 KIAA1217 USP47 ARIH1 RARA EDN1 VCL DIAPH1 WWC1 MBNL2 LDLR BAG3 ZNF395 VEZT TCIM STK17B CEMIP2 UGCG BACH1 HOMER1 TNC G3BP2 CCNYL1 HSPB8 DNAJA4 TNFAIP8 HIVEP3 SAMD8 OSBP GNA15 PIGA CHMP2B COQ10B MTUS1 SLC38A2 BARX2 TOX3 HIPK2 HERC4 CHSY1 C3orf52 MAPK6 MAP3K1 SIRT1 AP2B1 KLF4 RUNX1 DUSP10 TNIP1 MREG CYTH2 UBE2D1 IGFBP4 KIAA0040 ACTN4 FOSL2 PLEKHB2 RBM25 MIDEAS RUNDC1 MAFK TFF1 NFKBIZ JMJD1C PKIB SPSB1 TOX4 RASEF MYH9 VMP1 PAWR ENAH ANO6 EHD1 SHROOM3 CSGALNACT2 LMCD1 MAST4 RNF4 PPP1R15B SLC39A9 IQGAP1 RABGEF1 SH3BGRL POU2F2 ZFAND6 TLCD5 TBC1D9 PTBP1 TOR1AIP1 DDX24 WLS NCOA1 DSTN SYBU ARHGAP29 RBBP6 TFPI TRIO MYO6 ISG20 SOS2 SLC39A6 PREX1 ETS2 ABCD3 CRY1 PALLD SELENOS MAP2K4 SMAD3 NUP98 PGM3 USP38 TGM2 SOWAHC RNF103 FEM1B MAFF WSB1 RANBP2 RESF1 TNFRSF12A CSNK1A1 ZFAND5 RNF11 ZNF91 NNMT CA12 TEAD1 AHI1 BLOC1S6 DOT1L IER3 TSPYL2 TBX3 MAP3K13 SLC30A7 HIGD1A SMIM14 SH2D3A KPNA4 ZNF165 DLG5 ARHGEF12 EPAS1 MIS12 THSD4 SERTAD1 ITPR1 SPATA13 OSMR PTPRE CRKL ERO1B HS6ST1 BCL10 ITPKC CCN1 RPRD1B PLAT FGFR1 SFPQ STC2
